Gene lists read by software from the paper's tables and supplementary files (Rummagene). Names were converted to human gene symbols, whatever the organism studied; row order is not kept.

Genes (28): AFF2, ANOS1, AR, BMP2, DTX4, FBXL7, FLRT2, FOXO4, GABRE, GALNT14, ITGA8, ITPKB, JAKMIP2, KCNK2, KRTAP19-1, MAGEB2, NRG1, PAX1, PDE1C, PDGFD, PGR, RELN, SH2D2A, SNAI2, SULT1C4, WWC3, ZNF22, ZNF595
Column: mmc2.pdf-0-Unnamed_0

Genes (26): ACSS3, ARMCX4, ASS1, CALCB, CNNM1, CYB561, ERICH5, ESPNL, EXO5, GIPC3, GPR50, GYPC, HBQ1, HSPB1, HTRA3, ITPR3, LRRC34, LYPD1, NEFM, SLC16A14, SPON1, SYK, TMEM255A, ULK2, WT1, ZCCHC12
Column: mmc2.pdf-1-Gene_Symbol

Paper: PMC12177186
